Paper: PMC6250063
Gene lists read by software from the paper's tables and supplementary files (Rummagene). Names were converted to human gene symbols, whatever the organism studied; row order is not kept.

Column: v1.xml-Table_1-Unnamed_0
Genes (12): NR1H4 HNF1A NR0B2 CYP2J2 CYP3A4 STAT5A HNF4A CYP2C19 HNF4G PPARD CYP2E1 NCOR2

Column: v1.xml-Table_2A-STAT5A_vs
Genes (45): CYP3A7 CYP2C9 NCOA1 CYP1B1 NR3C1 CYP2A7 PPARGC1A CYP3A4 POR NR0B2 STAT5B PPARA HNF4A CYP2J2 CYP2C19 HNF1A NR1H3 CYP1A2 CEBPA CYP2C8 NCOR1 MED25 CYP2B6 RXRA CEBPB CYP3A43 PPARD NR1H4 CYP2D6 NR1I3 NCOA6 CYP3A5 CYP2C18 NCOR2 NCOA7 PPARG CYP2A13 HNF1B HNF4G CYP1A1 AKR1D1 CYP2E1 CYP4F2 NR1I2 CYP2A6

Column: v1.xml-Table_2B-STAT5B_vs
Genes (44): CYP2C8 CYP2C18 CYP3A4 CYP3A7 NR1I3 CEBPB PPARD CYP3A43 NR0B2 NR1I2 HNF1A STAT5A PPARGC1A NCOA6 RXRA NR3C1 PPARA HNF1B NCOA7 CYP3A5 MED25 NR1H4 CYP2D6 CYP2A13 NCOR2 CYP1A2 CYP2C19 CYP2A7 HNF4G NCOR1 NR1H3 CYP2J2 CYP2E1 CYP2A6 CEBPA CYP2C9 CYP1A1 CYP2B6 NCOA1 POR CYP4F2 AKR1D1 CYP1B1 HNF4A

Column: v1.xml-Table_3A-STAT5A_vs
Genes (19): EHHADH CYP2C19 CYP2B6 HNF4G STAT5B PPIA NR1I3 HNF4A NR1I2 MED25 CYP3A4 PPARGC1A AKR1D1 SLC10A1 NR3C1 CEBPA RXRA NCOR2 CYP2C9

Column: v1.xml-Table_3B-STAT5B_vs
Genes (21): HNF4A NR1I3 STAT5A EHHADH CYP2B6 AKR1D1 NCOA6 RXRA NR3C1 PPARGC1A CYP3A4 CYP2C19 CEBPA PPIA NCOR2 NCOA1 MED25 NR1I2 CYP2C9 HNF4G SLC10A1
